Paper: PMC7361114
Source: Rummagene, which extracts columns of genes from supplementary tables. Genes are given as human symbols even where the study used another organism, and not in the table's order.

Column: mmc1.docx-2-Sample_number
Caption: Multimedia component 1
Genes (19): FAU, HTR1E, PSMD1, RPS13, RPS15, RPS16, RPS17, RPS18, RPS19, RPS20, RPS21, RPS23, RPS24, RPS25, RPS26, RPS27, RPS28, RPS29, RPS5
